Paper: PMC6817629
Gene lists read by software from the paper's tables and supplementary files (Rummagene). Names were converted to human gene symbols, whatever the organism studied; row order is not kept.

Column: main.nxml--Gene_symbol
Caption: in HCECs proteins at 6 hour post infection (hpi) (A) and 24 hpi (B). **Table 1**  Comparison of proteins expression analyzed by iTRAQ and MRMMRMCLIC1LDHAGAPDHHEXBANXA4LTA4HCLUPABPC1FDPSHNRNPA2B1PPIBTARSCALRPMLERP29PRDX3ACLYCSE1LHSPE1RACK1PRKDCTFAMEIF4HSERBP1PTGFRN
Genes (25): ACLY ANXA4 CALR CLIC1 CLU CSE1L EIF4H ERP29 FDPS GAPDH HEXB HNRNPA2B1 HSPE1 LDHA LTA4H PABPC1 PML PPIB PRDX3 PRKDC PTGFRN RACK1 SERBP1 TARS1 TFAM
